Paper: PMC10213786
Source: Rummagene, which extracts columns of genes from supplementary tables. Genes are given as human symbols even where the study used another organism, and not in the table's order.

Column: fphar-14-1143768.nxml--Gene_symbol
Caption: MAPK3, HSP90AA1 and HIF1A were selected as crucial targets of HGT for liver diseases (**Table 2**)  10 key targets of HGT in the treatment of liver diseasesAKT1TNFEGFRJUNSTAT3SRCCASP3MAPK3HSP90AA1HIF1A
Genes (10): AKT1, CASP3, EGFR, HIF1A, HSP90AA1, JUN, MAPK3, SRC, STAT3, TNF
